Paper: PMC10886995
Gene lists read by software from the paper's tables and supplementary files (Rummagene). Names were converted to human gene symbols, whatever the organism studied; row order is not kept.

Column: biomolecules-14-00220.nxml-Table_2-Unnamed_0
Genes (5): MAF CREB1 TRIM63 NFKB1 NRF1
